Paper: PMC11821859
Gene lists read by software from the paper's tables and supplementary files (Rummagene). Names were converted to human gene symbols, whatever the organism studied; row order is not kept.

Column: 41525_2025_475_MOESM1_ESM.xlsx-Families-Unnamed_2
Genes (148): DNAJC21, KIZ, IFT122, BEST1, AGBL5, SCAPER, ABCA4, MT-ATP6, PPT1, COL4A3, PYGM, USH2A, SLC38A8, SAG, HGSNAT, IDS, COL4A5, CERKL, IFT54, BBS2, PMM2, CEP290, PANK2, VCAN, BBS7, TIMP3, GUCY2D, CHD7, PITPNM3, PAX6, RP2, PRPF3, C1QTNF5, PRPF4, ABHD12, CNGB1, CNNM4, SCLT1, SPATA7, MYO7A, MAK, RBP3, CRX, TTPA, MFRP, IMPG1, AIPL1, SLC24A5, HADHA, PRPF8, NPHP1, MITF, PISD, TRPM1, CRB1, GUCA1A, RP1L1, PCARE, MKKS, TOPORS, SLC19A2, CACNA2D4, BBS4, GRK1, MMACHC, CNGA1, PDE6B, GPATCH11, ALMS1, CNGA3, COL11A1, ATXN7, ARL2BP, CEP250, PRPF31, ADAM9, GPR143, SLC24A1, BBS10, TTC8, MERTK, EYS, RIMS1, FLVCR1, RP1, NR2E3, RDH12, COL4A4, PEX1, KIF11, IQCB1, TTLL5, RPE65, DRAM2, KCNV2, CRYBB1, NMNAT1, CDHR1, CHM, HMCN1, PROM1, RAB28, BBS12, IMPG2, CDH3, PDZD7, OAT, SDCCAG8, OTX2, RBP4, CACNA1F, CPLANE1, RGR, VPS13B, POC1B, LCA5, NPHP4, USH1G, RS1, COL18A1, RLBP1, CYP4V2, COL2A1, RDH5, DMPK, RHO, CNGB3, IFT140, PAX2, CDH23, LRAT, ATF6, AHI1, OCA2, ADGRV1, ABCC6, KLHL7, PDE6C, RPGRIP1, HPS6, PDE6A, TYR, ARSG, WDR19, LYST, CFH, RPGR, BBS1
